Paper: PMC12398221
Gene lists read by software from the paper's tables and supplementary files (Rummagene). Names were converted to human gene symbols, whatever the organism studied; row order is not kept.

Column: main.nxml-Table_1-Predicted_interacting_ATG8
Genes (5): GABARAP, GABARAPL1, GABARAPL2, MAP1LC3B, MAP1LC3C
